Paper: PMC11940414
Source: Rummagene, which extracts columns of genes from supplementary tables. Genes are given as human symbols even where the study used another organism, and not in the table's order.

Column: biology-14-00291.nxml-Table_1-Gene
Genes (12): ABCB11, ABCC3, BAAT, CYP27A1, CYP7A1, CYP7B1, CYP8B1, GPBAR1, NR1H4, SLC10A1, SLC27A5, SLCO1A2
